Source: Rummagene, which extracts columns of genes from supplementary tables. Genes are given as human symbols even where the study used another organism, and not in the table's order.

Genes (5): C2, C3, C4A, C5, C6
Column: sensors-21-01171.nxml--Category
Caption: to represent the entire category. Key Nodes map on to categories as shown in **Table 1**  Dam safety monitoring dataset descriptionsC7C8C9C10C11

Paper: PMC7915524
